Gene lists read by software from the paper's tables and supplementary files (Rummagene). Names were converted to human gene symbols, whatever the organism studied; row order is not kept.

Genes (5): IRF1, DKK1, FUNDC1, ADAR, NFS1
Column: 41419_2023_Article_6370.nxml--Endogenous_molecule
Caption: death is characterized in the inflammatory cell by combined TNF-α and IFN-γ administration [25]. FUN**1**  Endogenous molecules that regulate PANoptosisIRF1miR-29a-3pTNF-α and INF-γNFS1DKK1ADAR1FUNDC1

Paper: PMC10739961
